Paper: PMC10618931
Source: Rummagene, which extracts columns of genes from supplementary tables. Genes are given as human symbols even where the study used another organism, and not in the table's order.

Column: Supplementary_Data2.xlsx-Sheet1-Table_SII_differentially_expressed_genes_DEGs
Caption: and |log2FC|>1, and 1,018 DEGs were identified, including 416 upregulated and 602 downregulated genes (**Table SII**)  Supporting Data
Genes (923): A2M A4GALT AADAC ABCA3 ABCA4 ABCA8 ABCC3 ABI3BP ACADL ACAP2 ACKR1 ACKR3 ACP5 ACTG2 ACVRL1 ADAM8 ADAMDEC1 ADAMTS1 ADAMTS8 ADCY4 ADGRL2 ADH1A ADH1B ADHFE1 ADIRF ADRB2 ADTRP AGER AGR2 AGTR1 AHDC1 AHNAK AHNAK2 AKR1B10 ALDH1A1 ALDH1A2 ALOX5AP ALPL ANGPT1 ANKRD1 ANKRD22 ANKRD29 ANLN ANOS1 ANXA10 ANXA3 ANXA8 ANXA8L1 AOX1 AP1S2 AQP1 AQP11 AQP4 AQP9 ARHGAP15 ARHGAP31 ARHGEF16 ARHGEF6 ARSL ASF1B ASPM ATOH8 ATP10B ATP1B1 AUNIP AURKA AURKB B3GALNT1 BAIAP2L1 BAIAP2L2 BCHE BCO1 BEX1 BEX5 BIK BIRC5 BMP6 BPIFA1 BTG2 BTK BTNL9 BUB1 C10orf67 C14orf132 C1QA C1QB C1QC C1orf162 C1orf21 C22orf15 C4BPA C4BPB C5AR1 C6 C7 CA2 CA4 CA9 CABCOCO1 CACNA2D2 CALCRL CAMP CANT1 CAPN12 CASQ2 CAT CAV1 CAV2 CAVIN1 CAVIN2 CBLC CBX7 CCDC178 CCL14 CCL18 CCL2 CCL21 CCL23 CCL3 CCM2L CCN1 CCN2 CCN5 CCNA1 CCNA2 CCNB1 CCNB2 CCND2 CCNF CD163 CD24 CD300C CD300LF CD33 CD36 CD37 CD52 CD53 CD69 CD9 CD93 CDC20 CDC45 CDCA3 CDCA5 CDCA8 CDH1 CDH13 CDH3 CDH5 CDK6 CDKN1C CDKN3 CDO1 CDT1 CEACAM1 CEACAM5 CEACAM6 CELSR3 CEMIP CENPF CENPM CEP55 CERCAM CES1 CFAP251 CFB CFD CGN CGNL1 CH25H CHEK1 CHMP4B CHPF CHPT1 CHST7 CHST9 CHTF18 CIMIP1 CKMT1A CLCA2 CLDN10 CLDN11 CLDN18 CLDN2 CLDN3 CLDN5 CLDN9 CLEC14A CLEC1A CLEC3B CLEC4A CLIC3 CLIC5 CLIC6 CLPSL2 CLXN CNFN CNN1 CNRIP1 COL10A1 COL13A1 COL17A1 COL1A1 COL1A2 COL3A1 COL4A5 COL5A2 COL7A1 COL9A2 COLGALT2 COMP COX4I2 COX7A1 CP CPA3 CPB2 CPVL CRABP2 CRLF1 CRTAC1 CRYAB CST1 CSTA CTHRC1 CTNNAL1 CTSG CXCL12 CXCL13 CXCL14 CXCL2 CXXC5 CYB5A CYBB CYBRD1 CYP24A1 CYP27A1 CYP27B1 CYP4B1 CYYR1 DAPK2 DBNDD1 DCBLD1 DCN DDIT4L DENND2A DENND3 DEPTOR DES DLGAP5 DLL1 DMBT1 DNAH2 DNAJC12 DNASE1L3 DOCK11 DOCK2 DPEP2 DPP4 DPT DPYSL2 DSG2 DSP DUOX1 DUSP1 DYNLRB2 E2F2 ECM2 ECRG4 ECT2 EEF1A2 EFEMP1 EGR2 ELAPOR2 ELF3 EMCN EMP1 EMP3 ENC1 ENPP2 ENTREP1 EPAS1 EPB41L3 ERO1A ESAM ESPN ETV4 EVPL F10 F12 F13A1 F2RL1 FAAH FABP4 FABP5 FAM107A FAM110D FAM162B FAM167A FAM43A FAP FBLN5 FBP1 FCER1A FCER1G FCN1 FCN3 FERMT1 FGB FGD5 FGF11 FGL2 FHL1 FHL5 FLNC FMO2 FMO3 FOLR2 FOLR3 FOS FOSB FOXA1 FOXA3 FOXD2 FOXF1 FOXM1 FPR1 FUT2 FUT3 FXYD6 FZD4 GADD45B GALNT6 GAS1 GATA2 GBP4 GCNT3 GDF10 GDF15 GFOD1 GFRA3 GHR GIMAP4 GIMAP5 GIMAP8 GINS2 GJA1 GJA4 GJB2 GJC2 GKN2 GLDN GLIPR1 GLIPR2 GLT8D2 GMFG GNG11 GNGT1 GOLGA7B GOLGA8A GOLM1 GOLT1A GPBAR1 GPC3 GPER1 GPM6B GPR37 GPRC5A GPT2 GPX2 GPX3 GREM1 GRHL2 GRP GSDMB GSTA1 GSTA2 GSTA4 GSTM3 GSTM5 GZMH HABP2 HACD1 HAMP HBA1 HBA2 HBB HBEGF HBG1 HBG2 HCK HDC HEG1 HES6 HEY1 HID1 HIGD1B HK3 HKDC1 HLA-DPA1 HLA-DPB1 HLA-DQA1 HLA-DRB3 HMGB3 HMMR HMOX1 HOOK1 HOXA4 HOXA5 HOXB7 HOXC8 HP HPGD HROB HS3ST1 HSD11B1 HSD17B6 HSH2D HSPA12B HSPB2 HSPB3 HSPB6 HSPB8 HYOU1 ID1 ID2 ID3 IER5L IFT57 IGF2BP3 IGFBP3 IGFBP6 IGSF9 IL17D IL18R1 IL1A IL1B IL6 IL7R INAVA INKA1 INMT IRF8 IRX2 ISG15 ITGA11 ITGA2 ITGAM ITLN1 ITLN2 ITM2A ITPKA ITPRIP JAM2 JAML JAZF1 JCHAIN JSRP1 KANK2 KANK3 KANK4 KCNA5 KCNK1 KCNK12 KCNK5 KCNN4 KCTD15 KDELR2 KDELR3 KIF11 KIF12 KIF14 KIF15 KIF1A KIF20A KIF26B KIF2C KIF4A KIFC1 KISS1R KL KLF2 KLF4 KLF9 KLRB1 KRT15 KRT16 KRT17 KRT4 KRT5 KRT6A KRT7 KRT8 LAMA4 LAMC3 LAMP3 LAPTM4B LAYN LCN2 LDB2 LEMD1 LGALS4 LGI3 LGSN LHFPL6 LIFR LILRA2 LIMS2 LMCD1 LMO2 LMO7 LMTK3 LPL LPXN LRRC31 LRRC32 LRRK2 LRRN3 LTBP4 LURAP1L LY86 LYVE1 LYZ MAL MAMDC2 MAN1C1 MAOA MAOB MAP3K8 MAP7D2 MARCKSL1 MARCO MCEMP1 MCM2 MCM4 MELK MESP1 MFAP4 MFNG MGP MMP1 MMP11 MMP12 MMP15 MMP9 MMRN1 MNDA MS4A2 MS4A6A MS4A7 MS4A8 MSLN MSRA MST1R MT1M MT1X MT2A MTARC2 MUC13 MUC16 MUC20 MUC21 MUC5AC MX2 MXRA5 MYEOV MYH11 MYO7A MYOM2 NCF1 NCKAP5 NDN NECAB1 NECTIN4 NEDD4L NELL2 NGEF NKD2 NKG7 NME5 NMU NOSTRIN NOTCH4 NPNT NR2C2 NRIP3 NRROS NTNG1 NTRK2 NUSAP1 OCIAD2 ODAM OLFML1 OLFML2A OLR1 OSCAR OSR1 P3H2 PAEP PAFAH1B3 PAK6 PANX2 PBK PCOLCE2 PCP4 PCSK1N PDE4D PDGFRA PDIA4 PDK4 PDLIM3 PDZK1IP1 PEBP4 PECAM1 PENK PFKP PGC PGM2L1 PGM5 PHLDA2 PHLDB2 PI16 PILRA PIMREG PITX1 PKNOX2 PLA2G1B PLA2G3 PLA2G4F PLAAT1 PLAC8 PLAC9 PLEK PLEK2 PLEKHA6 PLEKHS1 PLLP PLOD2 PLPP3 PLSCR4 PLXNA3 PLXNB3 PODXL2 POLQ PPM1F PPP1R14A PPP1R14C PPP1R14D PPP1R16B PPP1R3C PRC1 PRG4 PRICKLE2 PRKCE PRNP PROM1 PROM2 PROS1 PRR11 PRSS3 PSG1 PTGDS PTGER4 PTGES PTGIS PTH1R PTK6 PTPRB PTPRM PTTG1 QPRT RAB15 RAB25 RAMP1 RAMP3 RARRES2 RASAL1 RASEF RASIP1 RASL12 RBP1 RECK RECQL4 REEP1 REEP6 REM1 RERG RETN RFTN2 RGCC RGS17 RGS18 RHBDL1 RHEX RHOD RHOJ RHPN2 RIPOR2 RND3 RNF144B RNFT2 ROPN1L RPL39L RRM2 S100A3 S100A4 S100A8 S100A9 S100P S1PR4 S1PR5 SACK1A SACK1E SALL4 SAPCD2 SASH1 SBSPON SCARA5 SCG5 SCGB1A1 SCGB3A1 SCGB3A2 SCIMP SCIN SCN4B SELENBP1 SELENOP SEMA6A SERINC2 SERP2 SFMBT2 SFN SFRP1 SFTPA1 SFTPA2 SFTPB SFTPC SFTPD SFXN1 SGCE SGPP2 SH3GL3 SHANK3 SHISA2 SIX1 SLC16A3 SLC16A9 SLC17A9 SLC19A3 SLC1A1 SLC1A7 SLC25A10 SLC29A4 SLC2A1 SLC2A5 SLC31A2 SLC39A8 SLC41A2 SLC44A4 SLC46A2 SLC50A1 SLC5A3 SLC6A4 SLC7A5 SLC7A7 SLC9A9 SLCO2A1 SLCO2B1 SLFN13 SLIT2 SLIT3 SLPI SMAD6 SMPDL3B SNAI2 SNCA SOCS2 SOSTDC1 SOX15 SOX17 SOX18 SOX4 SOX7 SOX9 SPAG4 SPARC SPARCL1 SPATA18 SPC24 SPDEF SPINK1 SPIRE2 SPMIP6 SPOCK2 SPON1 SPP1 SPRYD7 SRGN SRPX SRPX2 ST14 ST6GALNAC1 STARD8 STIL STK32A STON1 STX11 STX1A STXBP6 SULF1 SUSD2 SVEP1 SYNC SYT13 TACC1 TACC3 TAF13 TBC1D3B TBX2 TCEAL2 TCF21 TCN1 TEK TEKT1 TENT5B TESC TFAP2C TFCP2L1 TFF1 TFRC TGFA TGFBR2 TGFBR3 THBD THBS2 THY1 TIE1 TIMP1 TIMP3 TJP3 TK1 TLCD1 TLR4 TM4SF4 TM6SF1 TMC5 TMED7 TMEM100 TMEM132A TMEM178A TMEM204 TMEM37 TMEM45B TMEM47 TMEM59L TMEM62 TMEM63A TMEM74B TMEM88 TMOD1 TMPRSS4 TMPRSS6 TMT1A TMT1B TNFRSF21 TNNC1 TOP2A TOX2 TOX3 TPSAB1 TPX2 TRIM2 TRIM22 TRIM46 TRIP13 TROAP TSPAN7 TTK TTYH3 TUBB2B TUBB3 TUBB6 TYMS TYROBP UBE2C UBE2T UHMK1 UST VCAN VEGFC VEGFD VEPH1 VGF VGLL3 VIM VIPR1 VSIG2 VSIG4 VSIR VSNL1 VSTM2L VTCN1 VWF WASF3 WDR72 WFDC1 WFDC2 WFDC3 WIF1 WNT2 WNT3 WNT3A XDH XKRX XPR1 YBX2 ZBED2 ZBTB16 ZEB2 ZFP36 ZFP36L2 ZNF239 ZNF385B

Column: Supplementary_Data3.xlsx-Sheet1-Table_SIII_Prognostic_related_genes
Caption: criteria. Specific information of prognosis-related genes selected by univariate regression analysis is presented in **Table SIII**  Supporting Data
Genes (2272): A2M A4GNT AACS ABCA2 ABCA6 ABCA8 ABI1 ABI3 ABI3BP ABR ABTB1 ABTB2 ACAP1 ACE ACER3 ACKR1 ACOT6 ACOT8 ACP5 ACRBP ACSL6 ACSM6 ACSS2 ACTA2 ACTL6B ACTR1A ACTR2 ACTR3 ACVRL1 ADA2 ADAM19 ADAMTS1 ADAMTS8 ADAMTSL3 ADAP2 ADCY4 ADCY9 ADCYAP1 ADD3 ADGRG5 ADGRV1 ADH1A ADH1B ADM ADORA2A ADPGK ADRA2A AGAP3 AGER AGPAT5 AGT AGTR1 AIF1 AIM2 AIP AJAP1 AK4 AK9 AKAP13 AKAP6 AKAP7 AKNA ALAD ALAS1 ALDH1A1 ALDH1A2 ALDH1A3 ALDH1L1 ALDH2 ALG1 ALG13 ALOX5 ALOX5AP ALPL AMACR AMPD1 AMZ1 ANGPT1 ANKAR ANKDD1A ANKRD1 ANKRD33 ANKRD37 ANKRD42 ANKRD44 ANKRD55 ANLN ANO3 ANXA11 ANXA5 ANXA6 AOAH AOX1 AP1M1 AP1M2 AP1S2 AP3B2 AP4B1 APBA3 APBB1IP APLNR APLP1 APOA2 APOB APOBEC2 APOBEC3G APOBR APOC1 APOC2 APOC4 APOE APOL3 AQP7 AR ARAP1 ARG2 ARHGAP1 ARHGAP15 ARHGAP17 ARHGAP18 ARHGAP24 ARHGAP25 ARHGAP30 ARHGAP31 ARHGAP4 ARHGAP5 ARHGAP9 ARHGDIA ARHGDIB ARHGEF16 ARHGEF17 ARHGEF3 ARHGEF4 ARHGEF6 ARID3B ARID5A ARID5B ARL17A ARL6IP5 ARMC9 ARRDC2 ARRDC5 ARSF ARSL ASGR1 ASIC2 ATF4 ATG2B ATG7 ATM ATN1 ATP10D ATP6V1B2 ATP8B1 ATP8B4 ATRX ATXN1 AUNIP AURKA AURKB AVPR2 AWAT2 AXL B2M B3GALT4 B3GAT2 B4GALNT1 B4GALNT4 BACC1 BANF2 BANK1 BARD1 BARX2 BATF BATF3 BBOX1 BCL2L2 BCL3 BCL6B BDP1 BEAN1 BGN BHLHE22 BICRAL BIN1 BIRC3 BIRC5 BIRC7 BLK BLM BLOC1S6 BMF BMPR1B BNIP2 BNIP3 BOLA1 BOP1 BPIFA1 BPIFA2 BPIFA3 BPIFB2 BPIFB4 BRF2 BRIX1 BRSK1 BSN BTK BTLA BTN2A1 BTN2A2 BTN3A1 BTN3A2 BTN3A3 BUB1 C16orf78 C17orf75 C1QA C1QB C1QC C1QTNF1 C1QTNF4 C1QTNF5 C1R C1RL C1S C1orf162 C1orf198 C1orf54 C1orf74 C2 C2CD2L C2orf15 C6orf163 C7 C8G C9orf40 CA13 CA6 CA9 CACNA1B CACNA1E CACNA1F CACNA2D3 CACNA2D4 CACNB1 CALB2 CALCRL CALD1 CALHM2 CALM1 CALM3 CALML5 CAMK1 CAMK1G CAMK2B CAMK2D CAMK2G CAMTA2 CANX CAPG CAPN3 CARD11 CARD8 CASP1 CASP4 CASP8 CASQ2 CAST CAT CAVIN1 CAVIN2 CBL CBLC CBLN3 CBX6 CBX7 CCDC102B CCDC127 CCDC24 CCDC51 CCDC69 CCDC80 CCKAR CCL14 CCL17 CCL18 CCL19 CCL2 CCL21 CCL22 CCL23 CCL24 CCL3 CCL3L1 CCL3L3 CCL4L1 CCL5 CCM2L CCNB1 CCND2 CCNF CCR1 CCR10 CCR6 CCR7 CCR8 CD101 CD14 CD163 CD19 CD1A CD1B CD1C CD1D CD1E CD2 CD200 CD209 CD22 CD24 CD247 CD248 CD27 CD28 CD300C CD300LF CD320 CD33 CD34 CD37 CD3D CD3E CD3G CD4 CD40 CD44 CD48 CD5 CD52 CD53 CD6 CD63 CD68 CD69 CD7 CD72 CD74 CD79A CD79B CD80 CD81 CD83 CD84 CD86 CD8A CD93 CD96 CDC14B CDC20 CDC25C CDC42EP2 CDC50B CDC7 CDCA2 CDCA4 CDCA5 CDCA7 CDCA7L CDCA8 CDH11 CDH12 CDH16 CDH2 CDH20 CDH23 CDH5 CDH6 CDIN1 CDK5 CDKN2A CDS1 CDT1 CEBPA CEBPG CEL CELA1 CELF2 CELF3 CELSR2 CENPA CENPE CENPF CENPK CENPL CENPM CENPN CENPU CEP41 CEP70 CEP85L CES1 CETP CFB CFD CFLAR CFP CGB8 CGNL1 CHAD CHAF1B CHD1L CHD3 CHEK1 CHI3L2 CHN1 CHODL CHRM3 CHST10 CHST13 CHTF18 CIRBP CISH CKMT1B CLBA1 CLCN5 CLDN14 CLDN20 CLDN5 CLDN7 CLEC10A CLEC11A CLEC12A CLEC14A CLEC1A CLEC1B CLEC2D CLEC3B CLEC4A CLEC4C CLEC7A CLIC2 CLIC5 CLIP2 CLIP3 CLNK CMKLR1 CMSS1 CMTM3 CMTM7 CNMD CNN1 CNN2 CNRIP1 CNTNAP1 CNTNAP2 CNTNAP4 COBL COL13A1 COL4A1 COL4A2 COL6A1 COL6A2 COL6A3 COP1 CORO1A CORO1C CORO7 COX4I2 COX7A1 COX7B2 CPA3 CPE CPNE2 CPVL CPZ CR1 CRBN CREB3L4 CRISPLD2 CRTAP CRYAA CRYBA2 CSF1R CSF2 CSF2RA CSK CST11 CST5 CST7 CST9 CTDSP1 CTDSP2 CTLA4 CTNND2 CTPS1 CTSC CTSE CTSH CTSK CTSO CTSS CTSV CTSZ CXADR CXCL10 CXCL12 CXCL13 CXCL14 CXCL16 CXCL5 CXCL6 CXCL9 CXCR3 CXCR4 CXCR5 CXCR6 CXXC4 CYBA CYBB CYBRD1 CYGB CYLD CYP1B1 CYP27A1 CYP8B1 CYSLTR1 CYTH1 CYTH4 CYYR1 DAB2 DACT1 DAOA DAPK1 DARS2 DBNL DCANP1 DCN DCSTAMP DDA1 DDI2 DDIT4 DDR2 DDX17 DDX43 DECR1 DEF6 DEFB110 DEFB126 DENND1A DENND1C DENND2D DENND3 DENND5A DGKZ DGLUCY DHCR7 DHDH DHRS2 DIAPH3 DIO1 DLEC1 DLGAP2 DMBX1 DMRTA2 DMXL2 DNAAF9 DNAH17 DNAJB12 DNAJC5B DNASE1 DNASE1L3 DNASE2B DNER DNMT3A DOCK10 DOCK11 DOCK2 DOCK6 DOCK8 DOK2 DOK3 DPEP2 DPEP3 DPP4 DPT DPY19L4 DPYSL2 DPYSL3 DRAP1 DRP2 DSG2 DSN1 DSP DUSP19 DUSP21 DUSP3 DUSP5 DYNC1I1 DYNC2I2 DYNLT3 DYNLT5 DYRK2 DYSF E2F2 E2F7 EBF1 EBI3 EBP ECI1 ECM2 EDAR EDN1 EDNRB EFCC1 EFEMP2 EGFL6 EGFL7 EGFR EGLN2 EGR1 EGR2 EHD1 EHD3 EHD4 EHHADH EIF2S2 ELAVL4 ELOVL2 EMCN EMILIN1 EMP1 EMP3 ENG ENO2 ENPP2 ENTPD5 ENTPD6 EOMES EPAS1 EPB41L2 EPC2 EPSTI1 ERICH1 ERO1A ESAM ESPNL ESR2 ETS1 ETS2 EVI2A EVI2B EVL EXOC3 EXOC3L1 EZR F13A1 FA2H FAAH FAAP24 FABP4 FADS1 FAIM2 FAM107A FAM110D FAM13B FAM13C FAM162B FAM167B FAM171A1 FAM209A FAM241A FAM43A FAM78A FAM89A FAM89B FANCE FANCI FAR2 FARSB FAS FASLG FASTKD3 FBLIM1 FBLN1 FBLN2 FBLN5 FBP1 FBXL17 FBXL6 FBXO15 FBXO9 FCER1G FCER2 FCGR1A FCGR2A FCGRT FCHSD2 FCMR FCN1 FCN2 FCN3 FCRL2 FCRL3 FCRLA FDCSP FEN1 FERMT2 FERMT3 FGA FGB FGD2 FGD3 FGD5 FGF11 FGF19 FGF2 FGF7 FGL2 FGR FHL1 FHL5 FIGNL1 FILIP1L FIRRM FKBP15 FKBP4 FLII FLT3LG FLVCR2 FMNL1 FMNL3 FMO1 FMO2 FMO3 FMOD FNBP1 FNDC11 FOLR2 FOSB FOXC1 FOXF1 FOXF2 FOXM1 FOXRED2 FPR3 FRMD4A FRMPD2 FRZB FST FUCA1 FURIN FUT8 FXYD1 FXYD2 FXYD4 FXYD6 FYB1 FYCO1 FYN FZD3 GAB2 GAB3 GABRA6 GAD1 GADD45A GALNT7 GAS2 GAS6 GAS7 GATA2 GATA3 GBF1 GBP1 GBP2 GBP4 GBP5 GCM1 GDF2 GEMIN5 GGA3 GHRH GHRL GIMAP1 GIMAP2 GIMAP4 GIMAP5 GIMAP6 GIMAP7 GIMAP8 GINS2 GINS4 GIPC2 GJA4 GJB3 GJB7 GJC1 GLIPR1 GLIPR2 GLRB GLS GLYATL2 GMDS GMFG GMIP GMPPB GMPS GNAI2 GNG11 GNG2 GNG7 GNGT1 GNGT2 GNLY GPATCH8 GPI GPN3 GPR132 GPR141 GPR146 GPR162 GPR18 GPR180 GPR183 GPR4 GPR55 GPR65 GPR82 GPR84 GPRIN2 GPSM3 GPT2 GPX3 GREM1 GRIA1 GRIN2C GRIN2D GRIN3A GRK5 GSC2 GSTA3 GSTM5 GTSE1 GUCA1C GUCY1A1 GYPC GYPE GZMA GZMB GZMH GZMK GZMM H1-3 H1-4 H2AC18 H2AC25 H2AC8 H2AZ1 H2BC13 H2BC18 H2BC21 H3C3 H4C1 H4C13 H4C14 H4C8 HAL HAPLN3 HAS2 HAVCR2 HAX1 HBEGF HCK HCLS1 HCST HDC HEATR9 HEG1 HELLS HERC1 HERC4 HES1 HES6 HFE HHEX HIGD1B HIPK2 HK3 HLA-A HLA-B HLA-C HLA-DMA HLA-DMB HLA-DOA HLA-DOB HLA-DPA1 HLA-DPB1 HLA-DQA1 HLA-DQB1 HLA-DRA HLA-DRB3 HLA-DRB4 HLA-E HLA-F HLTF HMCN1 HMMR HNMT HNRNPUL1 HOOK1 HOXA3 HOXD11 HOXD9 HPCAL1 HRH3 HROB HS3ST2 HSD11B1 HSD17B2 HSD17B6 HSF2BP HSFX1 HSFY2 HSPA12B HSPA4L HSPB2 HSPB6 HSPB7 HTN1 HTR3A HTRA4 HYLS1 HYPK ICA1L ICAM2 ICAM3 ICOS ID2 ID3 IDO1 IDS IER2 IFFO1 IFI16 IFI27L2 IFI35 IFNA16 IFNA6 IFNAR2 IGF1R IGFBP1 IGFBP3 IGFBP4 IGFBP7 IGSF6 IKBKG IKZF1 IKZF3 IKZF4 IL10RA IL12RB1 IL16 IL18BP IL18R1 IL18RAP IL1B IL1RN IL20RB IL27 IL27RA IL2RB IL2RG IL32 IL36R IL3RA IL4R IL6ST IL7R IL9R IMPACT IMPG2 ING3 INHA INMT INPP5A INPP5D INSM1 INSRR INTS7 IQGAP2 IQSEC1 IRAG2 IRAK2 IRF1 IRF6 IRF8 IRF9 IRGQ ISLR ISX ITGA4 ITGA8 ITGA9 ITGAE ITGAL ITGAM ITGAX ITGB2 ITGB3BP ITGB7 ITK ITLN1 ITLN2 ITM2A ITPKB ITPRIP JADE2 JAK2 JAKMIP2 JAM2 JAML JCHAIN JMJD1C JOSD2 JPH4 JUNB KANK3 KBTBD12 KBTBD8 KCNA4 KCNA5 KCNF1 KCNH1 KCNJ6 KCNMA1 KCNMB1 KCTD12 KCTD20 KDF1 KDR KHNYN KIAA0040 KIAA0513 KIF14 KIF17 KIF1C KIF20A KIF21B KIF22 KIF2C KIF4A KL KLF12 KLF13 KLF2 KLHDC8B KLHL18 KLHL5 KLHL6 KLK1 KLK10 KLK12 KLK8 KLRB1 KLRD1 KLRG1 KMO KMT2E KNSTRN KPRP KRCC1 KRT17 KRT222 KRT6A KRT78 KRTAP10-3 KRTAP19-7 KRTCAP3 L2HGDH L3MBTL2 LAG3 LAGE3 LAIR2 LAMA4 LAMB1 LAMP3 LAPTM5 LAT LAT2 LAYN LBH LCK LCN15 LCN2 LCP1 LCP2 LDB2 LEF1 LEPROT LGALS1 LGALS3 LGALS7 LGALS9 LGI4 LGR4 LHFPL1 LHFPL6 LILRA5 LILRA6 LILRB1 LILRB2 LILRB3 LILRB4 LILRB5 LIME1 LIMK1 LIMS1 LIMS2 LIN9 LIX1L LMCD1 LMO2 LPAR6 LPCAT3 LPL LPXN LRAT LRCH1 LRFN4 LRFN5 LRMDA LRP1 LRRC25 LRRC3 LRRC32 LRRC36 LRRC51 LRRC75A LRRK2 LRRN3 LRRN4 LSP1 LST1 LTA LTB LXN LY6H LY86 LY9 LY96 LYL1 LYN LYPD3 LYVE1 LYZ LZTR1 MAD2L1 MAF MAGEF1 MAGI1 MAL MAL2 MALT1 MAML3 MAN1C1 MAN2B1 MAN2B2 MAP1B MAP2K3 MAP3K3 MAP3K8 MAP4K1 MAP6D1 MAP7D1 MAP7D2 MAPK12 MAPK4 MAPKAPK2 MAPKAPK3 MAPRE2 MARCO MARVELD3 MAST1 MAST3 MATCAP2 MATK MBNL1 MBOAT2 MBP MCM10 MCM2 MCM4 MCOLN1 MCOLN2 MDN1 MEF2C MEF2D MEI1 MELK MEOX2 MERTK MESP1 METTL25B MFAP4 MFNG MFSD1 MGAT1 MGMT MGP MICAL1 MICB MID1IP1 MILR1 MINDY1 MIPOL1 MISP MLKL MLXIP MMACHC MMP12 MMP19 MMP2 MMP23B MMP25 MMP7 MMRN1 MNAT1 MND1 MNDA MOB3A MORN3 MOV10L1 MOXD1 MPP2 MPPED2 MRAP MRGBP MRGPRF MRGPRX4 MRM1 MRPL36 MRPS17 MS4A14 MS4A4A MS4A6A MS4A7 MSC MSI2 MSN MSR1 MSRA MSRB3 MSS51 MT3 MTBP MTCL2 MTFP1 MTFR1 MTG2 MTMR14 MTMR7 MTRES1 MUC2 MUCL1 MVB12B MVD MXD4 MXRA8 MYB MYCBPAP MYD88 MYH10 MYL9 MYLK MYO1B MYO1F MYO1G MYO3B MYO5A MYO7A MYO9B N4BP2L1 NABP1 NACA NAGK NAGPA NAP1L5 NARF NBL1 NCBP1 NCF1 NCF4 NCKAP1 NCKAP1L NCKAP5L NCOA1 NCOA4 NCR3 NDC1 NDC80 NDST2 NDUFB1 NEBL NECAB1 NECAP2 NECTIN3 NEK11 NEK2 NEK9 NES NEU4 NEUROG2 NEUROG3 NEXN NFIX NFKB1 NFKBIA NFRKB NGB NGF NHERF2 NIBAN1 NIBAN3 NID2 NINJ1 NIPSNAP2 NISCH NKAIN1 NKG7 NKX2-6 NKX2-8 NKX3-2 NLGN2 NLGN4X NLRC4 NLRC5 NLRP3 NLRP9 NMB NMT2 NOL3 NOL4 NOMO3 NOS3 NOTCH2 NOTUM NPAS1 NPDC1 NPHS1 NPL NPM2 NPR2 NR1H3 NR4A3 NR5A1 NR5A2 NR6A1 NRBP1 NRGN NRROS NRTN NSD1 NSG2 NT5C3A NT5M NTAQ1 NUDT19 NUSAP1 NUTM2A NXF1 NXPE3 NXPH2 NXPH3 OAF OBI1 OGDHL OIP5 OLFML1 OLR1 ONECUT1 OPHN1 OPTN OR10H1 OR11H1 OR11H6 OR1C1 OR1J1 OR1L3 OR2D2 OR2F2 OR2M2 OR2Y1 OR3A1 OR4D10 OR4D6 OR4F21 OR4F5 OR51G1 OR51M1 OR5F1 OR6C70 OR7D2 OR8D1 OR8D4 OR9I1 ORC1 OSBP2 OSBPL8 OSCAR OSR1 OTX1 OVCH2 OVOL2 OXCT1 OXER1 P2RX1 P2RY10 P2RY12 P2RY13 P2RY6 P2RY8 P3H3 PABPC1 PACC1 PACS1 PAEP PAFAH1B3 PAG1 PALD1 PALM PALM2AKAP2 PAOX PAPLN PAQR4 PARP15 PARPBP PARVG PBK PBX2 PCDH11Y PCDH17 PCDH19 PCED1A PCED1B PCNA PCNX1 PCOLCE PCSK1 PCSK5 PCSK7 PDCD4 PDCD7 PDE3B PDE4B PDGFA PDGFRA PDGFRB PDHA2 PDK1 PDLIM1 PDLIM3 PDPN PDXK PDZRN3 PEA15 PEBP1 PECAM1 PEX7 PF4 PFKFB4 PFKP PFN1 PGAP4 PGK2 PGM5 PHACTR2 PHF1 PHF11 PHKA1 PI4KA PIANP PIAS3 PIEZO1 PIEZO2 PIGR PIK3C2B PIK3CB PIK3CD PIK3CG PIK3R1 PILRA PIM1 PIM2 PIMREG PIP4K2A PITPNM2 PKD1L3 PKD2L1 PKHD1L1 PKP2 PLA1A PLA2G15 PLA2G4C PLA2G5 PLA2G7 PLAAT4 PLAC9 PLAU PLCB2 PLCD1 PLCG2 PLCL2 PLEK PLEKHA2 PLEKHH1 PLEKHH2 PLEKHM2 PLEKHO1 PLEKHO2 PLK1 PLK4 PLPP1 PLPP7 PLPPR4 PLSCR3 PLSCR5 PLVAP PLXDC2 PLXNC1 PML PMP22 PNISR PNMA3 PNMA6A PODN PODXL PODXL2 POLE2 POLQ POMC POPDC3 POU1F1 POU2AF1 POU3F1 POU4F1 POU4F2 PPARG PPARGC1B PPFIA4 PPM1E PPM1F PPM1K PPM1M PPP1R11 PPP1R15A PPP1R16A PPP1R16B PPP1R18 PPP2R5B PPP3CB PPP4R2 PRAM1 PRAME PRB1 PRB2 PRB3 PRB4 PRC1 PRDM1 PRDM6 PREX1 PRG4 PRICKLE2 PRIM1 PRKAR1B PRKCB PRKCD PRKCH PRLR PRMT2 PROCA1 PRPF8 PRRX1 PRSS16 PRSS21 PRSS48 PRSS55 PSAP PSD4 PSG6 PSMB10 PSMB8 PSMB9 PSMD11 PSMG1 PSPH PSTPIP1 PTAFR PTCRA PTGDS PTGER2 PTGER4 PTGIS PTH2R PTK6 PTMS PTPN20 PTPN22 PTPN3 PTPN6 PTPN7 PTPRB PTPRC PTPRCAP PTPRE PTPRF PTPRN PTPRO PTPRR PTPRU PTTG1 PVALB PYCARD PYHIN1 RAB27A RAB30 RAB31 RAB33A RAB3IL1 RAB40C RAB4B RAB5B RAB7B RAB8B RAC2 RAC3 RAD51AP1 RAD54L RAI2 RALGDS RAMP2 RAMP3 RAP1A RAPGEF1 RARRES1 RARRES2 RASGRP1 RASGRP2 RASGRP3 RASIP1 RASL10A RASL12 RASSF2 RASSF4 RASSF5 RASSF7 RBM5 RBMS1 RBMS2 RBP2 RBP5 RBPJ RBPMS RCAN1 RCBTB2 RCN1 RCOR2 RCSD1 RECK RECQL4 RELB RELN REM1 RENBP REPIN1 RERE RERG RESF1 RFC3 RFC4 RFLNB RFTN1 RFTN2 RGCC RGL1 RGL4 RGPD1 RGS10 RGS16 RGS19 RGS5 RGS8 RGS9 RHBDF2 RHEX RHOA RHOBTB1 RHOG RHOJ RHPN2 RIMBP2 RIMKLB RIMS2 RIN3 RIPK2 RIPK3 RIPK4 RIPOR1 RIPOR2 RIPPLY3 RIT2 RMI1 RNASE1 RNASE3 RNASE9 RNF125 RNF130 RNF144B RNF148 RNF166 RNF180 RNF213 RNF217 RNFT2 ROBO4 ROR2 RPL15 RPLP2 RPP40 RPRM RPS15 RPS21 RPS28 RPS6KA1 RPS6KA4 RPS6KA6 RRAS RRBP1 RRM1 RRM2 RRP9 RSPH14 RSU1 RTKN2 RTN1 RUBCNL RUNDC3A RUNX3 RXRA S100A3 S100A4 S1PR4 SACK1D SAFB2 SAMD3 SAMD9L SAMSN1 SAPCD2 SASH1 SASH3 SAT2 SATB2 SBSPON SCAMP2 SCAMP3 SCG2 SCGB1D2 SCIMP SCML4 SCP2D1 SCTR SCUBE3 SDCBP SDCBP2 SDHC SDR42E1 SEC22B SEC31B SELENOM SELENON SELL SELP SELPLG SEMA4A SEMA4D SERPINB5 SERPINB9 SERPINF1 SERPING1 SERTAD1 SETDB2 SF1 SF3A1 SGIP1 SGO1 SH2B3 SH2D1A SH2D3A SH2D3C SH3BGRL3 SH3BP1 SH3KBP1 SH3PXD2A SH3YL1 SHANK3 SHE SHISA5 SHKBP1 SIDT2 SIGLEC10 SIGLEC7 SIGLEC9 SIPA1 SIRPA SIRPG SIT1 SIX4 SKA1 SKA3 SLA SLAMF1 SLAMF6 SLAMF8 SLC12A9 SLC13A5 SLC15A3 SLC16A6 SLC17A1 SLC1A1 SLC1A3 SLC22A14 SLC22A17 SLC25A10 SLC25A28 SLC25A4 SLC25A45 SLC25A53 SLC27A1 SLC29A3 SLC2A1 SLC2A12 SLC2A6 SLC34A2 SLC35C1 SLC35D3 SLC36A1 SLC37A3 SLC38A1 SLC39A2 SLC39A6 SLC40A1 SLC43A1 SLC43A2 SLC45A3 SLC49A3 SLC4A7 SLC6A4 SLC6A9 SLC7A14 SLC7A7 SLC7A8 SLC8A1 SLC8A2 SLC8B1 SLC9A9 SLC9D1 SLCO2B1 SLF1 SLIT3 SLX4 SMAD6 SMAD7 SMAP2 SMC1B SMC2 SMCR8 SMIM8 SMOC1 SNAP23 SNORC SNRK SNRNP48 SNRPN SNTG1 SNW1 SNX18 SNX20 SOCS1 SOCS3 SOD3 SORBS3 SORD SOSTDC1 SOX12 SOX17 SOX18 SOX7 SOX9 SP110 SP140 SP2 SPACA9 SPAG7 SPANXA1 SPANXB1 SPANXC SPARC SPARCL1 SPATA12 SPATA13 SPATA20 SPC25 SPI1 SPIB SPINT1 SPINT2 SPN SPOCK1 SPOCK2 SPON1 SPOP SPRED1 SPRR2D SPTAN1 SPTBN1 SPTLC3 SQLE SRC SRF SRGAP3 SRGN SRMS SRPX SRSF12 SSH2 SSUH2 SSX2IP ST14 ST3GAL2 ST3GAL4 ST3GAL5 ST8SIA1 ST8SIA4 ST8SIA5 STAB1 STAMBPL1 STARD13 STARD8 STAT2 STAT4 STAT5A STAT6 STC2 STEAP2 STIM2 STING1 STK10 STK17B STK4 STKLD1 STON1 STX11 STXBP2 SUCNR1 SULT1C2 SUN1 SUN2 SUOX SUSD3 SVEP1 SYDE1 SYK SYNE3 SYNPO2 SYT1 SYT11 SYT15 SYT4 TAB1 TACC1 TAF4B TAF7L TAGAP TAGLN TAGLN3 TANGO2 TAP1 TAPBP TARP TAS2R3 TAS2R60 TAS2R9 TASL TBC1D10C TBC1D2B TBC1D8 TBL3 TBX15 TBX2 TBX3 TBXA2R TBXAS1 TCERG1L TCF21 TCF4 TCF7L2 TCIRG1 TCL1A TCL1B TCN1 TDRD5 TEK TESPA1 TF TFAP2A TFCP2L1 TGFA TGFB1I1 TGFBR2 TGM2 TGM3 TGOLN2 THADA THAP5 THEMIS THNSL1 THOC3 THY1 TIAL1 TICAM1 TICRR TIE1 TIFA TIGD5 TIGD7 TIMM8A TIMP2 TIMP3 TINF2 TIPE1 TIPE3 TLCD3B TLDC2 TLE4 TLE5 TLN1 TLR10 TLR7 TLR8 TM4SF18 TM6SF1 TMBIM1 TMBIM4 TMED7 TMEM106A TMEM107 TMEM119 TMEM130 TMEM138 TMEM150A TMEM156 TMEM176A TMEM204 TMEM207 TMEM243 TMEM255A TMEM273 TMEM88 TMEM97 TMPRSS11B TMPRSS3 TMT1A TMTC4 TNF TNFAIP2 TNFAIP3 TNFRSF10D TNFRSF13B TNFRSF14 TNFRSF17 TNFRSF18 TNFRSF1B TNFRSF25 TNFRSF4 TNFRSF9 TNFSF12 TNFSF13B TNIK TNIP1 TNIP3 TNNC2 TNNT2 TNRC6B TNS3 TOM1L1 TOMM20 TOP2A TOR1AIP2 TOX2 TP53INP1 TPD52L1 TPM4 TPPP TPRN TPSAB1 TPX2 TRADD TRAF3IP3 TRAF5 TRANK1 TRAP1 TRAPPC1 TRAT1 TREM2 TRERF1 TRIM17 TRIM22 TRIM38 TRIM45 TRIM56 TRIM8 TRIM9 TRIP13 TRMT10A TROAP TRPC6 TRPM1 TRPV2 TSGA10 TSHZ2 TSPAN15 TSPAN32 TSPAN4 TSPAN7 TTBK1 TTK TTLL12 TTN TTYH3 TUBAL3 TUBB4B TUFT1 TWF2 TWIST2 TXK TXNDC15 TXNDC16 TYROBP U2AF1L4 UBA7 UBASH3A UBD UBE2B UBE2C UBE2E2 UBE2T UBTD1 UCHL1 UCK2 UCN2 UCN3 UCP2 UGT1A4 ULBP1 UNC5B USB1 USF2 USP27X USP30 USP4 VAMP1 VAMP2 VAMP5 VAMP8 VAPA VASH1 VASN VAV1 VCAM1 VCL VCX3A VEGFD VEPH1 VGF VGLL3 VHL VIM VIPR1 VPREB3 VPS36 VRTN VSIR VWF WARS1 WAS WBP2 WDFY3 WDR24 WDR37 WDR45B WDR72 WIPF1 WNT8B WSB1 WWC2 WWC3 WWP1 XAGE5 XK XPC XRCC3 XRCC4 YBX2 ZAP70 ZBED2 ZBTB11 ZBTB4 ZBTB46 ZC2HC1C ZC3H12A ZC3H12B ZCCHC24 ZDHHC14 ZDHHC23 ZEB2 ZFP2 ZFP36L2 ZFP64 ZFP69B ZFP82 ZFYVE26 ZIC4 ZMIZ1 ZMYM6 ZMYND15 ZNF112 ZNF114 ZNF117 ZNF154 ZNF165 ZNF232 ZNF253 ZNF266 ZNF280B ZNF311 ZNF341 ZNF345 ZNF385B ZNF385D ZNF394 ZNF438 ZNF439 ZNF461 ZNF469 ZNF502 ZNF551 ZNF608 ZNF616 ZNF655 ZNF664 ZNF683 ZNF709 ZNF75D ZNF80 ZNF81 ZNF831 ZNG1B ZRANB1 ZSCAN12 ZSWIM8 ZXDB ZYX ZZEF1

Column: Supplementary_Data5.xlsx-Sheet1-Table_SV_The_royal_blue_module_included_a_total_of_103_genes
Caption: The royal blue module included a total of 103 genes and is presented in **Table SV**  Supporting Data
Genes (93): ACYP1 ARHGEF39 ATP5MC1 AUNIP BDH1 BOLA2 BRCA1 CCDC34 CCNB1 CCNE1 CCNF CDC20 CDC25A CDC25C CDCA2 CDCA3 CDKN2A CDT1 CENPF CSE1L DIAPH3 DKC1 DLL3 DNAJB11 DSP EMG1 ESPL1 EXOSC2 EXOSC4 EXOSC5 FBXO5 FOXD1 FOXM1 GAPDH GNG4 GPR19 GRPEL2 GTF3C4 H4C3 HASPIN HYLS1 IPO4 KIF14 KIF20A KIF2C KIFC1 KNL1 LIN9 LMNB2 LSG1 LSM4 MCM10 MED6 METAP2 MRPL12 MRPS12 MRTO4 MSH6 MTBP MYO19 NABP2 NUF2 PAGR1 POLA2 POLQ POLR2H PPP1R14B PRC1 PSMB4 RAD54L RCOR2 RIMS2 RPL36A RPP40 RPRM RRM1 RUMY1 SAAL1 SDHC SGO1 SKA1 SKA3 SMC2 STIP1 SWI5 TACC3 TBC1D31 TICRR TIMM10 TTK UCK2 UPF3B ZSCAN20

Column: ol-26-06-14105.nxml--Unnamed_0
Caption: analysis but also in the multivariate regression analysis for overall survival, as presented in **Table IV**  Univariate and multivariate COX regression analysis for patients with lung adenocarcinoma with regard to overall survivalVariableAgeSexStageKIF2CKIF20ANCAPGCENPFFOXM1
Genes (5): CENPF FOXM1 KIF20A KIF2C NCAPG

Column: Supplementary_Data6.xlsx-Sheet1-Table_SVI_a_total_of_16_genes_with_high_connectivity_in_the_clinical_significant_module
Caption: 16 genes with high connectivity in the clinically significant module were explored (Fig. 5F; **Table SVI**)  Supporting Data
Genes (16): ARHGEF39 AUNIP CDC20 CDC25C CDCA2 CENPF CSE1L FOXM1 KIF20A KIF2C MCM10 NCAPG POLQ PRC1 SGO1 TTK
